Paper: PMC12799953
Source: Rummagene, which extracts columns of genes from supplementary tables. Genes are given as human symbols even where the study used another organism, and not in the table's order.

Column: main.nxml-Table_2-DEGs; main.nxml-Table_2-Target_genes
Genes (22): ABTB2, ASTN2, BAIAP2, CASZ1, DGLUCY, FAM117A, FBXL6, FUT8, HOXC9, IL4I1, IRX3, MAGI1, MAGI3, MRPS23, NOTCH1, PCDH9, SEC14L1, SLC41A1, TAF4, TRIB3, ZBTB7C, ZNF775
